Paper: PMC8784400
Gene lists read by software from the paper's tables and supplementary files (Rummagene). Names were converted to human gene symbols, whatever the organism studied; row order is not kept.

Column: DataSheet1.docx-2-Nearest_genes_contig
Caption: Click here for additional data file
Genes (116): ABCB10, ABLIM2, ABO, ACSL1, ADCY5, AKAP6, ANKH, APOE, ARAP1, ARL15, ARPIN-AP3S2, BEND3, BNIPL, BOP1, BPTF, CAMK2B, CCND2, CDKAL1, COBLL1, CTRB2, CTTNBP2, CYTIP, DGKB, ERN1, ETS1, FAF1, FAM13A, FAM234A, FARSA, FBRSL1, FBXL13, FHDC1, FTO, GCKR, GIN1, GLIS3, GLP2R, GPSM1, GRP, HAUS6, HHEX, HMGA2, HMGB1, HNF1A, HNF1B, HNF4A, HSD17B12, IFT38, IGF2BP2, ISX, JADE2, JAZF1, KCNQ1, KSR2, LAMA1, LINGO2, LPL, MAP2K7, MARK3, MTNR1B, NEU2, NKX6-3, NMU, NOTCH2, NRXN3, OTULINL, PABPC4, PATJ, PCGF3, PDE3B, PEPD, PNPLA3, POC5, PPARG, PPP4R3A, PROX1, PTGFRN, PURG, QSER1, RAI1, RALY, RASA1, RASGRP1, RBM6, RNF6, ROBO2, RREB1, SCYL1, SEC16B, SIAH2, SLC22A3, SLC2A2, SLC30A8, SLC7A7, SPG7, SRGAP2, ST6GAL1, SUGP1, TBC1D22B, TCF4, TCF7L2, TFAP2B, TH, THADA, TLCD3B, TLE1, TP53INP1, TSPAN8, UBE2E2, UBE3C, USP3, USP44, WDR7, WSCD2, ZMIZ1, ZZEF1

Column: DataSheet1.docx-3-Nearest_genes_contig
Caption: Click here for additional data file
Genes (41): AOC1, APOE, ARAP1, ATP5F1E, CAMK2B, CCND2, CDKAL1, COBLL1, CTRB2, EIF5A2, FGD4, FGF6, FTO, GDAP1L1, GLIS3, GPSM1, HHEX, HLA-DQA2, HNF1A, HNF1B, IGF2BP2, KCNJ11, KCNQ1, KLHL22, MAP2K7, MTNR1B, NEU2, NMU, ORAI2, PAM, PPARG, RREB1, SLC30A8, ST6GAL1, SUGP1, TCF7L2, THADA, TSPAN8, UBE2E2, WFS1, ZFP36L2
